Paper: PMC11565805 (part 2 of 4)
Gene lists read by software from the paper's tables and supplementary files (Rummagene). Names were converted to human gene symbols, whatever the organism studied; row order is not kept.

Column: media-3.xlsx-DLAM_gene_sets-Unnamed_14
Genes (299): FRMD4B, SCARB2, ATG7, LYPLAL1, QTMAN, DOCK1, SCIN, SLC37A2, GAS7, ATP6V1C1, TNPO1, MANBA, FCGR2B, P2RY8, ABHD2, GYPC, NCOA7, CTSD, XYLT1, TRPM7, WIPF3, CADM1, MINK1, CYTH1, CDK14, SH3BGRL, DAB2, RRAGD, SLC15A3, PPM1L, TTC7B, MBP, DPEP2, NOTCH2, VPS8, EIF2AK2, CPQ, PRKCE, SIGLEC1, GGA1, PDGFC, PDE4DIP, ANKRD28, ITGAX, FMN1, SLC11A2, TMEM117, LITAF, GAB1, MFHAS1, SLC2A9, DENND2D, SNX24, EYA2, NAGK, ATP6V0A1, PLD3, DOP1B, NAP1L1, PDCD4, FGGY, MX1, ZNF618, MYO5A, CDR2, MYO1D, TPRG1, AGAP1, LIPA, HGF, RASSF3, FPR3, SLC25A13, WWP1, SGPP1, TRIM14, SASH1, KCTD7, ANXA2, CD83, NHSL1, SRGAP3, ARHGEF10L, TMEM255A, TGFBR1, MFSD1, APOC1, SLC27A1, KCNMA1, ZNF438, LRRK2, CD9, LGMN, STX3, STARD13, XPR1, ESR1, PARVG, TNFAIP2, ALPK1, RBM47, RALGAPA2, MAP3K2, CYP27A1, CORO1C, CCDC91, MAP4K3, TRAF3, MYO10, SYNE1, SH3PXD2A, GPNMB, FKBP5, MGAT1, SAMD12, TPCN1, HSD17B14, SOAT1, TNFSF13B, NRP2, NAALADL2, ZC3H12C, ASTN2, APOE, ACSL1, AHI1, ARID5B, ZNF804A, PPFIBP2, TMEM51, PDE4B, RASGEF1B, WDPCP, ARFIP1, TMCC1, ABCC3, ARAP1, FKBP15, LCORL, PEAK1, ASAH1, PCM1, DENND4C, TMEM144, SAMD4A, SLC36A1, ST3GAL1, GPD2, FOXP1, VIM, MACROH2A1, MYO9A, IFNAR2, CNTLN, KIF1B, SLC11A1, HIVEP1, ACER3, PHLPP1, NUPR1, TLR5, IGF2R, CAPG, RASGRP3, CHN2, SULT1C2, SPART, TNS1, TFEC, GSAP, XAF1, IGF1R, AXL, NPL, RAP2B, DRAM2, PPM1H, ARHGAP18, DTNA, IMMP2L, ANOS1, GPATCH2L, CERT1, SPATA7, SUSD1, GPRIN3, CLN8, NR3C2, TIGD4, PLXNC1, RORA, GRAMD4, IFI44L, SPAG9, PLEKHA2, CENPP, STARD9, MS4A7, SWAP70, SPATS2L, PILRA, KLF7, HS2ST1, ATP6V1B2, RNF220, RNF13, BICD1, ANK2, ZFYVE16, SORBS3, IFI44, PBX3, LPL, CTSL, HRH1, GSDME, IFITM10, CPM, SGK1, TRERF1, ANKRD10, FARP1, SMS, REV3L, TIMP2, MITF, FNDC3B, SLC18B1, OSBPL3, RENBP, ASAP1, SDCBP, ACOT11, SNX30, FCHO2, MSR1, SPIRE1, DPYD, TXNRD1, ABCA1, LAMP2, TANGO2, DIP2C, SH3RF1, IL15, CD44, HPCAL1, FNIP2, DLG2, MAN1A1, MGLL, RGS12, CPEB4, MX2, TANC2, DOCK5, PPARG, SERINC5, EDA, IQGAP1, PPARGC1B, SQSTM1, NCEH1, COLEC12, KCNJ5, PLXND1, MAFB, RHOQ, PRKACB, GAS2L3, OSBPL8, PLA2G7, PDE7B, PGBD5, KCNAB2, PDE8A, ATG16L2, TANK, PTPRG, DMXL2, LGALS3, ABCC5, TTC3, LTA4H, SCARB1, ENOSF1, MYO1E, UGCG, NPAS3, SLC47A1, KLHL24, NBPF1, TEX2, ELL2, MCTP1, SLC38A6, NEK6, MTSS1, IQGAP2

Column: media-3.xlsx-DLAM_gene_sets-Unnamed_15
Genes (447): CLIC1, NDUFA1, NPC2, HM13, FCGR2A, STARD13, COX6A1, SSR4, EIF4G2, VIM, NUDC, GGA1, RPS23, PTPRG, HNRNPK, ACTB, DNAJA1, H1-10, ARID5B, UBXN1, GRN, RPS18, RPL35, CHCHD2, ELOB, TUBA1A, MESD, ARF1, SPCS1, PEBP1, PLEK, PPARG, SEPTIN7, FKBP2, RPL29, TYMP, RTN3, RPL21, CALM1, TIMP2, AP2M1, BST2, NAP1L1, GPNMB, YWHAE, SLC15A3, SCIN, CAPG, LPL, ATP6AP1, GYPC, RPL13A, C1QB, HLA-DMB, RPL34, PSMB1, PFN1, NOTCH2, AXL, ITGB1, MYO1E, ATP1B3, HMOX1, MX2, ARL6IP5, CD63, PFDN5, SLC3A2, NPM1, SLC25A3, FXYD5, PPT1, MSR1, AKR1A1, SUSD1, TOMM7, CPM, PARVG, TPT1, LAMP2, UQCR10, BLVRB, ACER3, CALM2, COX4I1, ZNF804A, S100A11, RPL35A, RPS3, EIF3K, CFD, HMGB1, RPL12, RPS29, RPL18, EEF2, FAU, HSPA5, ANXA2, APP, PLAAT3, RENBP, ATP6AP2, RPS13, MGLL, ARPC3, FGL2, FNIP2, SERP1, ESR1, ACTG1, RPL23, RPS19, XYLT1, SQSTM1, RPL8, TPRG1, KCTD12, COX8A, IFI6, RPS14, CST3, H3-3B, EIF5, ATP5F1B, OAZ1, COX7C, APOE, RPS6, CD37, RAN, HLA-A, GPX1, PPIA, APOC1, NDUFB2, PRKCE, CSTB, TALDO1, PPIB, JUND, PCBP1, CD99, RPL23A, MBP, KCNJ5, LGALS1, ABCA1, NBPF1, FCGR1A, RPS27, RPS16, CHCHD10, CD9, LIPA, HLA-DPA1, TMSB4X, BTF3, TPI1, HSP90AA1, HINT1, DPP7, ATG7, DYNLRB1, ISCU, IFI30, BRI3, RPS27A, RPL30, RPL10, CD164, FPR3, FARP1, COX6B1, ST13, SERBP1, YWHAH, RPLP2, OST4, RPS7, TNFAIP2, VEGFB, TGOLN2, GPX4, NPL, RPS8, BSG, ACSL1, YBX1, PSMB6, HSP90AB1, SKP1, CYBB, FTH1, MS4A7, PLA2G7, C3AR1, RPS3A, NUCLEOLIN, TCEAL4, CD14, RPL31, NDUFB9, TMA7, HLA-DQB1, RPS5, NAGK, CTSL, MAFB, EID1, FTL, IGF2R, PSMA7, B2M, HLA-DPB1, UGCG, ARPC1B, RPS26, KLF6, TSPO, BTG1, SLC11A1, AIF1, SWAP70, RPL27, LGALS3, HSPA8, SDCBP, HLA-E, TLN1, CADM1, BET1L, EIF1, DYNC1I2, RPL5, CTSH, TXNIP, ENO1, PARK7, PRDX1, PLD3, RPS2, RPL24, RPL19, EEF1B2, CREG1, GLUL, CTSD, S100A6, TOMM20, CTSZ, FCGR3A, ATP5PF, ALDOA, ITGB2, TUBA1B, FRMD4B, DMXL2, DBI, GNAS, HSP90B1, SH3PXD2A, RASGEF1B, MGST3, GPD2, PNRC1, TUBB, RPL28, RPL7A, RPS11, MYL6, RPS21, RPS24, FCER1G, COX5B, MORF4L1, RPL18A, PSAP, NRP2, HLA-DRA, ATP5MG, CALR, YWHAB, MX1, OLR1, RPL38, CXCL16, ATOX1, TMBIM6, RPL37, NDUFB1, LAPTM4A, SCARB2, IQGAP1, CTSB, ANXA5, CFL1, EEF1A1, UBA52, SELENOW, MARCKS, ATP6V0B, SGK1, PYCARD, DDX24, HLA-B, RPL36, UQCRB, RPL4, MGAT1, RPS28, PDIA3, HSPB1, HLA-DQA1, RPS20, PKM, RPL11, ATP6V1F, HLA-DRB1, SPIRE1, RPL36AL, CD59, RPS12, RPS4X, ARPC5, RPL13, RPL14, ITGAX, BCAP31, TXNRD1, ATP5MC2, TYROBP, DHRS7, RPL27A, NOP53, EEF1D, BEX4, VPS28, CTSS, ATP5F1E, TANC2, IER5L, POMP, NCEH1, NDUFB7, IQGAP2, CDV3, GUK1, C1QA, SEC62, COX5A, ANKUB1, APLP2, RPS9, GAPDH, CEBPA, SRP14, DPEP2, CEBPD, ASAH1, TMSB10, ATP5ME, LAMP1, GSTP1, TPP1, SPP1, LDHA, RHOA, HLA-C, VAMP8, TMED9, EDF1, C1QC, LDHB, RPLP0, CD81, IGSF6, LITAF, GABARAPL2, RPS15, RBX1, EMP3, RPL32, CLN8, NACA, FPR1, RPS25, CANX, ABCC3, SARAF, DOP1B, NUPR1, LGALS9, GAS7, CD83, SERF2, HLA-DMA, RACK1, NARS1, IFITM3, SLC25A6, RPSA, DRAP1, RNH1, DAB2, CPVL, SH3BGRL3, SAP18, UBB, RPS15A, M6PR, RPL15, SOAT1, RABAC1, FCGRT, RPL3, CD68, RPL10A, HLA-DRB5, TREM2, UBC, GM2A, RPL37A, RPLP1, DNASE2, MITF, ATP1B1, SRGN, PTMA, CYBA, RPL7, ATP5MC3, LTA4H, SEC31B, SMS, SET, ATP5F1D, HERPUD1, RPL6, RPL22, EYA2, ARHGDIA, AKR1B1, RPL26, SAMD4A, DPYD, RPL9

Column: media-3.xlsx-DLAM_gene_sets-Unnamed_16
Genes (238): CST3, ACY3, SCAMP2, FCER1G, RGS19, SARAF, PTMA, CTSS, FCGR3A, SRGN, ACTG1, APLP2, CCDC200, RPL13, CD63, HTRA1, RPLP1, RPL27A, RPS8, CTSZ, CFL1, RPL9, RPL32, AIF1, CX3CR1, RPL35A, SSR4, YWHAH, NUCLEOLIN, RPS15, SERF2, CCDC47, OGFRL1, CLEC9A, SRP14, RPS20, GPX4, SEC62, RPS3A, RPL6, TMT1A, RPL30, USP53, HLA-DRB1, FAM177B, ACTB, RPS2, FGL2, P2RY13, RPS12, PSMA7, FCGR1A, RPL10, S100A11, NPC2, GPR34, NINJ1, PPIA, FILIP1L, RPL28, DHRS7, RPS14, GSTP1, GIMAP1, FSCN1, TREM2, PCED1B, TMEM119, CYTL1, TUBA1B, HLA-E, RPL11, C1QB, RPS28, RPL8, HSPA5, LST1, PDIA6, TMSB10, TMSB4X, CALM2, RPS27, RPS18, EEF1A1, RPS16, CNPY3, RPLP2, RPL21, PTTG1IP, MYL12B, SEMA4D, FTL, PYCARD, VSIG4, HLA-DPA1, SET, RPL36, GLUL, RPL24, RPL12, RPL36AL, RPS11, RPL29, HLA-DQA1, BTF3, OAZ1, DLEU7, RPL37A, DDX24, FOLR2, HLA-B, TYROBP, HLA-C, HSP90AA1, CYBB, RPS15A, PFN1, CEBPB, CANX, C3AR1, SPCS1, RPL7A, RAB11A, PLAT, ITGB2, RPS29, HLA-DPB1, RPL37, H3-3B, PNRC1, RPS3, TUBB, SERPINB9, ARPC1B, RPS5, B2M, RPS24, CORO1A, CD99, YWHAB, CALM1, ATP6V0B, PLD4, HMGB1, ALOX5AP, RPL10A, COX4I1, HERPUD1, RPL23A, RPL38, UBA52, BST2, SELPLG, TMBIM6, FTH1, RPL35, MED12L, RPS23, C1QC, RPS21, APOE, RAC1, ARL6IP5, RNASET2, OTULINL, RPS13, ATP5MC2, CCND1, GPX1, RACK1, C1QA, MYL6, RPL18A, MCF2L2, RPL5, PDIA3, FAU, RPL18, TLN1, ZFP36L2, RPS26, PPIB, CD68, ADGRG1, ITM2C, MNDA, CYBA, HNRNPK, ATP5F1E, APMAP, RPS25, HLA-DMA, LAPTM5, CD81, CALR, RPS27A, RPS7, RPS9, RPL19, HCST, HLA-DMB, HSP90B1, MARCKS, HSP90AB1, CD14, PMEPA1, RPL3, TMIGD3, RPL27, HLA-DRA, RPL34, LAT2, RPS19, NACA, TPT1, GAPDH, BHLHE41, SLC2A5, RPS4X, RPL15, OLFML3, PSAP, IGSF6, SUSD3, ERP29, ARPC3, TXNIP, EIF1, RPL13A, RPL14, HLA-A, CD37, FCGRT, RPS6, GIMAP4, EEF1B2, UBC, HLA-DRB5

Column: media-3.xlsx-DLAM_gene_sets-Unnamed_17; media-3.xlsx-DLAM_gene_sets-Unnamed_38
Genes (42): EIF2AK2, USP18, HERC6, IFIT3, CMPK2, FGL2, PARP9, TYMP, DDX60L, OAS1, MX1, DDX60, HLA-B, IFI6, TNFSF13B, IFI44, SLFN5, HERC5, IFI44L, IFIT2, MX2, RIGI, ADAR, HLA-DRA, SP110, PLSCR1, TRIM22, B2M, EPSTI1, IRF7, SAMD9L, LAP3, ISG15, IFIT1, STAT1, XAF1, RSAD2, PARP14, OAS2, TRIM5, OAS3, ZC3HAV1

Column: media-3.xlsx-DLAM_gene_sets-Unnamed_18
Genes (8): RASGEF1B, RPLP1, PTPRG, MYO1E, DPYD, APOE, CD81, SPP1

Column: media-3.xlsx-DLAM_gene_sets-Unnamed_19
Genes (295): ARID4B, OGT, CD9, CD74, SF3B1, DOCK4, ARHGAP27, ABHD3, CYBB, DELE1, YPEL2, GAL3ST4, HLA-DQA1, LTC4S, DTX2, MTF2, ATF6B, IFFO1, KLHDC2, PJA2, PIH1D1, OTULINL, ACY3, RSRP1, TRIM13, PTPRC, SAMSN1, FBXL15, TREM2, SPSB3, WIPI1, CD47, SARAF, CD164, MS4A6A, PILRA, GGNBP2, ARMH4, COMT, LGMN, CYBA, TNFSF10, ANKRD10, LONP2, C5orf15, RNF13, IRF5, CCND1, ARHGAP22, TBXAS1, RYR1, A2M, BCO2, GRN, FEZ2, GGA1, ATP6V0E1, HLA-DPA1, ZSWIM6, LPAR5, CD63, WAC, AXL, CTSL, PLAT, OLFML3, ATXN3, BCAP31, SLC29A3, CXCL16, HLA-E, MS4A7, MGAT4A, PCF11, PLD4, ANKRD44, GPR155, CHD1, ZNF518A, GIMAP4, IRF9, HNRNPDL, CSGALNACT1, LMBRD1, ATP6AP1, FNIP1, HLA-DRB1, SUMF2, APOC2, CIITA, C2, SERPINA1, POR, HELZ, CD68, CIRBP, SIGLEC10, RASSF4, PTAFR, MAN2C1, MACO1, RICTOR, SUSD3, CFD, ATXN2, ADORA3, FOLR2, TRIM22, PRPF40B, VPS35, GAB3, DOCK8, EBI3, FCGRT, DNMT3A, LPAR6, IRAG2, FCGR2A, TMEM86A, FMNL3, PLD3, RNASET2, HIVEP3, ADRB2, P2RX4, GPR82, EPM2AIP1, YWHAH, NHLRC3, C6orf62, SYNGR2, LAPTM4A, CTTNBP2NL, IGSF6, HLA-DQB1, ELF2, TIPE2, MAML1, GIMAP1, ZFP36L2, RPS4Y1, TMEM176B, RBM23, REEP4, NDRG2, LIMD2, HLA-C, HOOK2, CD59, SMARCC2, DDOST, DIP2A, ADAP2, HS3ST1, HEXA, CEPT1, WDFY2, MIDEAS, KCNK6, HLA-DRA, RIN3, NCSTN, ABI2, HLA-DPB1, FRMD4A, TM9SF2, NINJ1, FMNL1, THUMPD1, TAX1BP1, HLA-DMB, ARAP1, MILR1, SELPLG, PRKCD, DNASE2, PCMTD1, ZMYM2, C1orf56, ATP6AP2, TRAF3IP3, PRKAG2, PAPOLG, HPS4, LIPA, IL16, SLC43A2, SLC50A1, TLR4, TMEM150A, ARSG, HTRA1, AOAH, NCKAP1L, GRINA, TMEM119, CXADR, IKBKB, PFKFB3, ZNF791, UVRAG, ERV3-1, LYZ, HLA-DMA, INKA1, MS4A4A, CMTM7, TNFRSF13C, SLC35F6, SLC67A1, DHRS7, FGF20, FGL2, PAN3, CLK4, HSD17B11, DGKZ, ZNF207, C1QC, LAMP1, SDCCAG8, ACSL3, ZNF7, C1QA, DAGLB, OGA, DEGS1, FCGR3A, CHD6, SRRM1, TM6SF1, LPCAT2, SERINC1, TMEM165, SNAP23, NPC2, YIPF4, IL10RA, P2RY13, ASAH1, ARL6IP5, CMTR2, EVL, NCF1, UNC50, STING1, BIN2, ARFGAP2, C1QB, IL18BP, SERPINF1, NT5C, SELENOP, CBR4, SRGAP2B, ARHGAP24, PPP1R3E, ADPGK, CRYZL1, RHOT2, PRCP, PAG1, RNF149, AFF4, SPG11, KCNMB1, CX3CR1, CD37, SLC30A7, F13A1, LUZP1, TMX1, ARHGAP12, ECHDC2, CDK5RAP3, VASH1, P2RY12, GLIPR1, ARID3A, KHDC4, MEMO1, NME3, GPM6B, ABCD4, NDFIP1, BLNK, CTSS, ITM2B, MRNIP, MARCKS, NCK1, SRSF7, CHMP1B, CACNB4, ARHGEF40

Column: media-3.xlsx-DLAM_gene_sets-Unnamed_20
Genes (211): POLD1, CELF2, GINS4, HLA-G, LGALS1, ANKRD36C, FOXP1, PLK3, RBP7, CIT, AP2S1, NR4A2, BTBD6, DUSP18, LUC7L2, SNRNP27, SRGAP2, SPHK1, JUNB, RAN, MSH6, PLAC8, ASRGL1, LGALS3BP, LYVE1, NCAPD2, CCNH, WDHD1, RABGAP1L, CHCHD10, ATF3, ACE, MAP2K3, KIF2C, DEPDC1, ANKRD22, SP110, DHRS9, WDR90, ABCG2, SHISA5, IER3, KIF18B, RBBP4, CEBPD, CENPP, RACGAP1, PTCH2, TMEM14C, PBK, DERA, POLD3, H3-5, BRD8, DIAPH3, TEDC2, LSM2, TMUB1, PXMP2, MRPL23, BRCA1, PA2G4, MAGOHB, SKA3, SLC35E3, SERTAD1, NFKBIA, STAB1, HNRNPF, OAS3, HAUS2, SMC1B, DDB2, RGS18, CENPQ, HMGN1, TMEM160, MAML3, RANBP1, CASP2, LSM4, CDC45, LIMS1, NDUFA6, ESPL1, BTG3, COA1, RAD51, EGR3, CSRNP1, KIF15, SGK1, DCTPP1, CCNB2, SELPLG, ACTN4, HP1BP3, STX11, COXFA4, CSF1, SLC2A4RG, RPL26, MYLIP, POLD2, SLCO2B1, DRAXIN, SET, ERH, NRROS, ZNF331, CALM3, TSC22D3, NMT2, ANAPC11, DDX11, TMEM14B, RAD54L, SH3D19, KIF20B, PTGS2, CD69, IFRD1, H4C5, COX8A, ADM, NUP210, EGR2, HNRNPAB, BRIP1, INAFM1, HMGCL, PIGX, TOPBP1, IFI44, HLA-DQA1, HPRT1, MIDN, NAA38, COMMD4, NDUFB1, SPC25, IDI1, CAMTA1, ACTL6A, NAV3, UQCRQ, PSMG1, KIF20A, S100A8, ATP6V1B2, BLOC1S1, RHEB, DRC8, EIF2AK2, EIF4E, HAUS5, LMNB2, ITPR2, TIMELESS, SUPT16H, RIN2, NEDD9, DDX51, VMA21, GLO1, IFIT2, DDX19A, ANLN, NENF, CENPL, MCM10, CNTRL, H1-10, ISOC1, PTMA, PLEKHO2, UBE2L6, VRK1, SKA1, MCM6, EHD4, UBN2, KCNJ3, E2F2, SNRPD1, RCC1, CENPE, FDPS, TROAP, TMEM97, PAXX, BCAS2, ABHD1, MPHOSPH8, RUMY2, LCP2, FHL3, RBM17, PARP2, ZDHHC12, SDC2, GPSM2, CENPA, GINS1, EGR1, NUDT1, UPF3A, TUBA1B, ELF1, SNRPF, COPRS

Column: media-3.xlsx-DLAM_gene_sets-Unnamed_21
Genes (179): APOE, ABHD2, ASAP1, SCARB2, ABCA1, ZNF804A, CHSY3, SDCBP, KCNMA1, PDGFC, SNX24, SH3RF1, BICD1, TBC1D16, RBM47, A2M, ELL2, XYLT1, FRMD4B, TREM2, TMEM117, MACROH2A1, DENND2B, CACNA1A, SGK1, MYO1E, PSAP, GYPC, ADK, LITAF, ZNF438, CPQ, PARVG, GSAP, SAMD12, ALCAM, MAP4K3, CPM, ABCC5, PPARG, ANKRD10, MAFB, CERT1, MAN1A1, PDE8A, RHOQ, CUEDC1, TPRG1, RASSF3, SLC18B1, DTNA, SOAT1, PLA2G7, RALGAPA2, MTSS1, DOP1B, P2RX7, TANC2, KCNJ5, CD83, TTC7B, DPYD, PADI2, RNF13, DSCAM, SOCS6, ASAH1, LOXL3, GLDN, STARD13, SERINC5, MITF, ATP6V1B2, CYTH3, ARFIP1, PLCL1, GNB4, STK10, LIMS1, MAP3K2, GGA1, P2RX4, BNC2, RTTN, RASGRP3, SPP1, PTPRG, SMAD3, SPIRE1, SNX30, PDGFB, ARID5B, MSR1, NHSL1, NAGK, SLC11A2, PDE3B, ZC3H12C, MYO9B, TPCN1, SCIN, TMEM51, WIPF3, FMNL2, TFEC, MGLL, CREG1, TGFBR1, ITGAX, CYTH1, NPL, LGMN, NAALADL2, PIK3R5, LIPA, SNX29, ATG16L2, SQSTM1, NAP1L1, RABEP1, OLR1, SAMD4A, PLXND1, NR3C1, GPNMB, DNAAF9, FMN1, DENND4C, ANOS1, TMEM144, RGS12, EEPD1, SWAP70, PIK3IP1, STEAP1B, TNFAIP2, NRP2, FNIP2, ACER3, PLXDC2, ATP6V0A1, CD84, CADM1, FARP1, ARHGEF10L, OSBPL8, SUSD1, GPD2, ZNF618, PEAK1, SLC1A3, MERTK, SMS, ACSL1, IQGAP1, GTF2IRD1, RNF130, UGCG, KLF6, FAM20C, CDK6, MGAT1, HPCAL1, DIP2C, GAS7, SPATS2L, FNDC3B, SH3PXD2A, IQGAP2, GK, NOTCH2, DMXL2, CEBPA, SAMSN1, ATG7, KLHL6, PRKCE, TTYH3, PDE4DIP

Column: media-3.xlsx-DLAM_gene_sets-Unnamed_22
Genes (360): PLAUR, PRDM1, CD83, TUBGCP2, ACSL1, GOLGA4, PSAP, TTYH3, C9orf72, GK, HIF1A, SERINC5, LPCAT1, NFKB1, RBM39, KDM4B, PPP1CB, ELL, COPA, NEDD4L, FOXK2, KYNU, BTG1, PFKFB3, ATF6, DENND3, ASAP1, TOP1, IL1RAP, RASSF3, FCGR2A, SREBF2, DDX3X, MAT2A, CDKN1A, H3-3A, PNRC1, CSF2RA, ANKRD11, RANBP2, MB21D2, FTH1, DUSP1, DOCK4, TNFAIP8, PDE4DIP, ABCA1, SORT1, PRKCE, MAN1A1, UST, MSR1, UBA2, GLIS3, FBXO42, MALT1, EPB41L3, LIMS1, PDE4B, PCNX1, ENO1, MAD1L1, IL4R, VAPA, TBC1D2B, HLA-A, GPI, HSPA1A, NSMAF, CUX1, C5AR1, BTAF1, MAN2A1, RAB20, HK2, UBE2R2, CYTH1, RNMT, UBE2D3, THRB, DHX34, SYTL3, ST3GAL1, EGLN1, PTPN1, NGLY1, GRB2, CREM, GGA2, RBPJ, HSP90AA1, ERGIC1, CXCR4, ETS2, AGFG1, HSP90AB1, RHOQ, SSH2, BCL6, MYO9B, PKM, GPBP1, CCNY, DUSP16, ADAM9, SIRAL2, PLSCR1, TRAF3, DDIT4, MIMS1, INSIG2, ZNF654, DENND5A, CMTM6, KLHL6, KLHL24, ARID5B, HERPUD1, IRS2, ZC3HAV1, TNFRSF1B, RNF144B, FOS, TFRC, CCNL1, TPM4, CYRIA, GPR155, KSR1, GTF2IRD1, PDE4A, CLK1, RNF149, PTPRM, AP2A2, SGK1, MAP3K8, WIPI1, PDK3, HEATR3, SLC11A1, PER1, RIN3, ZMIZ1, IQGAP1, SH3TC1, H2AC6, SDCBP, DPYD, AKAP13, MBP, TET2, SBF2, NUP58, IL10RA, IQGAP2, USP36, SRGN, GPR183, ATP13A3, VMP1, FAM110B, RAB31, PIK3IP1, KDM2A, MBNL2, SPAG9, SRGAP1, SLC25A36, OLR1, SHMT1, BASP1, INPP4A, TANC2, HLA-B, REV3L, PARVB, HSPH1, RAB1A, USP37, ADGRE2, WIPI2, SLC7A5, VEGFA, HSPA9, ZNF292, GBE1, KMT2E, RAB8B, SNX9, CPVL, SH3PXD2B, KDM4C, LRRK2, AGO2, UGCG, SEC14L1, JDP2, SNX25, ARHGEF7, DARS1, PADI2, DHRS3, ETV6, UBC, TMEM51, CERK, PHF21A, HIVEP2, TTC7A, SPTLC3, RXRA, PAPOLG, MCL1, MINK1, RASSF2, IRAK3, TOM1, VPS26A, AFF4, PGK1, SWAP70, ZMYM2, LIMK2, RPS6KA2, KCNMA1, RAPGEF1, FCHO2, KDM3A, WSB1, RGS1, CHST15, NUMB, THEMIS2, CHSY1, GNB4, UBXN2B, WDR45B, STAT3, LITAF, CABLES1, CTSB, PLEKHA2, RLF, GPD2, SLC43A2, SAMSN1, YBX3, ZNF331, TCF4, UBE2B, YEATS2, BANP, PGS1, TBC1D8, PELI1, GRAMD4, REL, NAMPT, OXSR1, PRKAG2, PTGES3, FNIP2, SPP1, BNIP3L, GLUL, TRA2B, JUNB, PDGFB, PPARD, APP, DNM2, GAPDH, JARID2, FNDC3A, ELL2, PTK2B, B4GALT1, SIPA1L1, ARFGAP3, FMNL2, SLC16A3, GNA12, GPRIN3, PDE8A, FMNL1, ARID4B, PTP4A2, GNA13, ANKRD12, TNFSF13B, ESYT2, B2M, SAT1, PDE3B, DGKD, PTPN2, IFRD1, ZNF277, PDK1, PPP4R1, H3-3B, ELF2, RPS6KA3, PCSK5, HSPA1B, TYMP, ARHGAP18, SLC2A5, LRRFIP1, CTNNB1, ZBTB1, RILPL2, SQSTM1, SMCHD1, FOSL2, ATP1B3, RCOR1, ZHX2, MEF2D, MOB3B, ZFP36, CD163, ASAH1, CHD1, BCAT1, ERO1A, CSNK1D, PDCD4, PEAK1, FAM162A, JUND, P4HA1, WBP1L, PHF20, CEBPD, MAP3K2, UBA6, MFSD1, MGAT1, DENND1A, TBC1D22A, UBASH3B, ITSN1, CD300A, HSD17B4, ARIH1, ARL8B, SREBF1, FOXP1, HAMP, HPCAL1, SLC25A37, SLC2A3, TBC1D14, FAM13A, SLC22A23, LIMD1, LDHA, AUTS2

Column: media-3.xlsx-DLAM_gene_sets-Unnamed_23
Genes (516): NDUFC2-KCTD14, TPD52, DUSP1, TMEM119, TCIRG1, TSPAN4, APOBR, MCEE, LGMN, SAT1, DAGLB, S100A1, CD81, TAF9, ASAH1, FES, LPL, LAT2, TSPAN31, NECAP2, CLEC5A, SPI1, DHRS1, NDUFC2, ALCAM, RASSF3, CLEC4C, LAMTOR5, DNASE1L1, PEA15, GCSH, DYNLT3, ACVRL1, GNS, TMEM37, FCGR2C, LMNA, GET3, SIRT2, TUBB2A, FCRL4, RAB1A, IRF8, CTSH, PLEKHO1, HSD17B4, EPN1, CADM1, TRAPPC2L, ACER3, ERP29, CSF1R, CALM3, GCLM, APOE, ATP6AP1, EFHD2, RHOC, RNH1, CEBPA, SDC3, PDIA6, MGST3, SMIM14, NENF, RAB10, RNF13, TNFSF12, TSPAN17, ATP13A2, NOSTRIN, RGS1, PLP2, CD300LB, SMIM7, LAMTOR1, CSF2RB, CARD19, NDUFA1, UCP2, DPYSL2, SLIRP, SLC35B1, PDLIM4, UAP1L1, ERP44, ESD, SPR, NEDD8, EMP1, P2RY6, XBP1, SNX3, PSMB6, PNP, KCNK13, SLAMF7, SNX5, GLIPR1, TMEM14C, LMAN1, CUX1, TSPO, PKIB, USF2, GATM, MAFB, CD36, DOK3, TALDO1, SIRPB1, CD300LD, OLFML3, PGD, AP2M1, GDE1, BLVRA, SLAMF9, SH2D1B, ADAM8, LILRA1, APRT, MPEG1, FCGR3B, ARHGDIA, PLEKHB2, ANGPTL2, GGH, CPD, ROMO1, MYOF, PRDX4, EIF4EBP1, PSMD1, PRDX1, COX5A, C1QC, DBI, GSTO1, RABAC1, COXFA4L3, TNFSF13B, SCPEP1, SH3BGRL, LHFPL2, LRPAP1, AKR1A1, SLC37A2, CTSC, VMA21, TPP1, PLIN3, RAB7B, PARVB, LILRB1, TPM4, SCOC, NAA50, CDK6, ATP1A1, REXO2, MAPK3, IRF5, LILRB2, CYTH4, SNAPC5, GSN, LRP1, CYBA, TMED9, NPTN, UQCR11, MAP1LC3A, GUSB, PON2, LIPA, TF, LCP1, CD14, RPN1, NES, MRPL42, MFSD12, GADD45G, SIRPA, PCMT1, CAPG, EMC2, SGK1, CLEC12A, NAGLU, FKBP1C, GAPDH, CNDP2, GNAS, TNFAIP2, STX4, SH3GLB1, ANPEP, CPQ, HCK, TRIM35, PRKCD, MFSD11, CRLF2, MS4A6A, ARRB2, VAMP3, HAVCR2, BRI3, ANXA1, CD300A, C3AR1, TMBIM1, PLA2G15, GNA12, SLC6A6, CTSD, YWHAH, MYLIP, TMBIM4, MVP, HMGCL, TPPP3, C1QB, SLC48A1, SERF2, PLTP, BLVRB, TIMP2, P2RX4, TIPE2, FCGR2A, ATF6B, CTSS, DAB2, PSMB5, CKB, ATP6V0B, GRN, DDOST, CD63, NPC2, DCAKD, ATP5IF1, TYROBP, LAMTOR4, TMED3, PTRHD1, ABCA1, ZMYND15, COTL1, PGAM1, DTNBP1, EMC7, LY96, ATP6V1F, AXL, CAPNS1, CTSB, LRRC25, TBCB, ATP6V0E1, SSR4, FABP5, MCFD2, SLC35E4, MT1A, TMEM106A, VAMP8, TUBB6, HSPA5, DYNLL2, SERPINB6, LGALS3, TM2D2, IL10RB, RENBP, FN1, HINT1, NDUFA12, CSTB, VAT1, CLN8, MFSD1, EVI2A, ACP5, HEBP1, TPI1, CX3CR1, APBB2, CYB5R3, CAPZA2, ABCG1, GNG5, DNASE2, RAB3IL1, ARF1, CSF2RA, VTI1B, RCAN1, BSG, NCF1, ZEB2, LILRA2, APP, SPCS1, ANAPC13, ALDOA, C1orf54, DSTN, SAP30, PGAP2, PDLIM7, MRPL52, GSTM1, LAIR1, ALDH2, UQCRB, LGALS1, TXN, FCGR3A, IER3IP1, CLIC1, STX3, PITPNA, ATF3, SCARB2, CYBB, FCGR1A, SDC4, PSMD8, IGSF8, MMP12, LAMP2, BAX, TRIM47, CYFIP1, ITGAX, PLIN2, AIF1, UNC93B1, TMED10, C1D, HPGDS, ADGRE1, EMP3, SLC66A3, CD72, SIGMAR1, LAMP1, DYNLL1, PLD3, FCGR2B, SLC27A1, MAN2B1, CLPTM1L, SPP1, CD48, CTSA, SQSTM1, CST3, PEDS1, TREM2, SDHB, FUCA2, PLBD2, RRBP1, ARPC2, EHD4, CXCL16, GABARAP, PACSIN2, SLC7A7, RTN4, SYNGR1, CD9, YWHAE, TGFBI, SPTSSA, CLIC4, UFSP2, MT1X, NDUFA2, MMP14, NMT1, ITGB5, GPX4, NDUFB8, HGSNAT, GPR137B, PTPN6, TMEM256, LAMTOR3, VDAC1, ELOVL1, CAMK1, NDUFC1, SIRPG, TMEM141, RALB, BASP1, PPFIA4, METRNL, GLMP, RAC1, PDIA3, C5AR1, ANXA5, LEPROT, PLA2G7, VIM, SLC11A1, ECM1, IGF1, SPSB2, ITGA5, TMEM86A, COX7A2, NCEH1, DPEP2, LY86, F11R, GBA1, GNGT2, CNPY2, NUDT9, SLC15A3, HSP90B1, NRP1, ARPC1B, IQGAP1, APOBEC1, NCF2, TXNDC17, MILR1, DNAJB11, SLC29A1, MS4A6E, ARL11, ATP6V1C1, ATP6V0D1, PDGFA, MRPL51, CREG1, CMTM3, TGFBR1, CTTNBP2NL, PPT1, MS4A7, APLP2, NCF4, SKAP2, UBL5, ITM2C, GLTP, MYO1E, COMMD1, SDF2L1, KCNN4, REEP5, NUCB2, DEGS1, ABHD12, RSU1, ANXA4, AP1S1, SLC25A11, SDCBP, CRELD2, FKBP2, FCER1G, TMEM109, ALOX5AP, NDRG1, ANXA3, CALR, CDC42, PSMD6, BAG1, GPX1, DHRS3, CTSZ, LMO2, MYADM, NUCB1, PKM, M6PR, PDGFB, SGPL1, TMX4, SOCS3, ATP6AP2, GPNMB, RGS10, DNMT3A, WDR83OS, PSAP, BLNK, FUCA1, CUEDC2, C1QA, ATP6V1G1, VPS29, CLEC4D, HEXA, ADAM15, MRPS18B, MYDGF, BRK1, SERPINE1, NCKAP1L, ATOX1, LTBR, MTMR10, HEXB

Column: media-3.xlsx-DLAM_gene_sets-Unnamed_24
Genes (29): CD9, S100A10, MYL6, APOE, FN1, EMP3, MMP9, APOC1, VIM, PFN1, NPC2, FABP5, S100A4, CSTB, CTSB, ANXA1, LGALS1, RNASE1, CD63, PSAP, S100A6, SH3BGRL3, S100A11, GAPDH, CTSD, SERF2, SPP1, ANXA2, CCL2

Column: media-3.xlsx-DLAM_gene_sets-Unnamed_25
Genes (421): RGCC, ATP5MC3, CAT, JPT1, ARHGDIA, PPIA, CREG1, ISCU, ERH, TMEM230, CSTB, LDHA, AKR1B1, EPB41L2, ALDOA, HSPB1, NOP10, DNAJC8, COPE, ATP5ME, CTSS, ITGB1, TPM4, SSU72, PDIA6, NDUFB2, YWHAZ, ATP5F1D, P4HB, SEPTIN7, ABRACL, DAB2, SH3BGRL3, SLIRP, GPSM3, IGSF6, TUBB, LPL, CTSD, ARF1, TIMM13, FUCA1, LIMS1, MICOS13, NDUFB9, CYBA, FGR, MMP9, HNRNPC, ARPC3, S100A11, NDUFC1, UCP2, COXFA4, CITED2, GNAI3, TMED10, TSC22D1, C11orf58, FDX1, LGALS9, ACTG1, AP3S1, PTMS, DDAH2, ARHGAP18, TMED9, FERMT3, ARPC4, CD9, MICOS10, CHCHD10, LILRB4, TXN, SF3B5, MGAT1, USF2, PSMB6, APOC1, SNX3, MSN, HSPA5, COX6A1, GSTO1, UQCRC2, TUBA1B, LSP1, CALM1, NENF, ACTR3, SDCBP, PKM, CHI3L1, FTH1, GYPC, ATP5F1A, PLA2G7, MDH1, CYSTM1, TRMT112, UBB, RNH1, PLIN2, OAZ1, CALM3, B2M, RAD23A, SPCS2, RNF13, FBP1, PGAM1, GAPDH, HSPA8, HLA-A, KDELR2, CCL18, LITAF, ACTR2, COX5A, CORO1B, TSPO, TRAM1, TIMM8B, GRN, CAPG, ENO1, MTPN, OS9, AP2S1, SDF2L1, FKBP8, CPM, H2AZ1, TMEM59, CFL1, SH3GLB1, FABP4, CD164, TUBA1A, SPI1, TGOLN2, GTF3A, SLC66A3, CTSZ, ANXA11, SPP1, NDUFA6, BLVRB, UFC1, LSM4, ATP6V1G1, TMBIM6, NEDD8, BEX4, CISD2, ALCAM, GUSB, AKR1A1, ITGB2, MSR1, DBI, MYL6, ATP6V1B2, ZYX, SDS, CDC42, CTSA, PLEK, IL1RN, CD84, SRP14, LGALS1, PSMB3, ELOC, CHIT1, SYNGR2, MGLL, EIF4G2, ATP1B1, ATP6V0B, APRT, PRDX6, PRDX1, RAB13, ACTB, FABP5, UBE2I, BLOC1S1, ATP5F1B, CD59, ATP6V0D1, FTL, CD44, CHCHD2, TPP1, PSMD8, M6PR, RAB7A, SOD2, ANAPC16, GRB2, DRAP1, MGST3, GUK1, PFN1, ELOB, NDUFS5, CYP27A1, SH3BGRL, HEXB, STX7, LTA4H, A2M, SELENOW, SQSTM1, PRR13, LAMTOR5, RAB11A, DNPH1, PPP1CA, PHPT1, ATP1B3, ATP5MC1, PPDPF, SET, PLTP, GLIPR2, COXFA4L3, MYDGF, SERF2, PLEKHB2, HSP90B1, BRI3, ZNF706, ST13, MFSD1, LMAN2, CTSB, DSTN, NDUFAB1, ATP5PB, CDC37, PDIA3, RABAC1, PSAP, MOB1A, BCAP31, VKORC1, LTAP1, EVL, APOE, CLTA, DYNLL1, DHRS9, COX8A, PEBP1, CAP1, RNF181, TAX1BP1, ARPC5, FKBP2, RAB1A, ATP6V0E1, ATP5F1E, TMED2, GNAI2, PSMA4, ANXA5, LRP1, ARL6IP1, FKBP1A, ATOX1, ASAH1, ADA2, RTN4, LRPAP1, OAZ2, ATP6V1F, PGK1, POMP, CD63, NAA20, COX14, DPP7, RHEB, SEC61B, TREM2, NDUFB4, SSR4, COX6C, MRPL20, MACROH2A1, IFNGR2, RNF7, TLN1, NDUFS6, PHLDA1, RAB2A, NDUFA13, FLNA, BAX, CXCL16, NUPR1, EIF2S2, HADHB, GPX1, NAGK, SSR3, PLBD1, CCDC88A, SRP9, PLD3, PSMA7, BNIP3L, NDUFAF3, RHOC, EIF5A, AURKAIP1, NCF2, ANXA2, ARPC1B, NABP1, APLP2, IFI6, ATP5IF1, LCP1, WDR1, RARRES1, SDC2, RGS1, LY6E, ARPC2, LGALS3, VDAC1, NDUFC2, TACC1, UQCRQ, CUTA, MZT2B, YBX1, VPS29, SMCO4, STMN1, ATRAID, H2AJ, LAMP1, CTSL, NICOL1, TMEM147, LGMN, TFRC, PRDX5, TMSB4X, YWHAQ, UBE2L3, RHOG, HMGN1, TIMP2, UQCRFS1, GPNMB, IQGAP1, TGIF1, LAMP2, COX17, VIM, SMS, BBLN, NUCKS1, SAMHD1, HM13, NPC2, CAPZA2, CD52, EMP1, CD36, TALDO1, TRAPPC1, INSIG1, SERBP1, LRRFIP1, HSPE1, ENY2, BSG, NDUFA2, CAPZA1, REEP5, SNRPB, CD99, ANAPC11, COMT, SPARC, DAD1, SCARB2, SUMO1, CD68, C19orf53, TYROBP, TIMP3, ACADVL, RSL1D1, IFI27L2, ATP6AP1, ATP6AP2, EIF5, CALR, CD53, ACP5, LIPA, UQCR10, PARK7, GNG5, CANX, SMIM30, CSDE1, GPX4, DYNLRB1, SRI, GLUL, SELENOT, LAPTM5, OSTC

Column: media-3.xlsx-DLAM_gene_sets-Unnamed_26
Genes (108): RSL24D1, UBA52, AREG, LST1, SRSF3, BTF3, FCER1A, LYVE1, EEF1D, MGST2, MAFB, H3-3B, BTG1, SNX10, JAML, FOLR2, IER2, VSIG4, SLC25A6, PHACTR1, HLA-DMA, CSNK2B, NDUFV2, CEBPD, FAU, PABPC1, HERPUD1, HLA-DQA1, CXCL8, EGR1, PNRC1, ZFP36L2, BIRC3, CXCR4, AP1S2, NACA, EIF1, FOS, DDIT4, SKP1, RNASE1, DNAJA1, FEZ2, HLA-DPB1, HLA-DRB1, HLA-DRB5, TIMP1, IFITM2, FOSB, AHNAK, GSN, NFKBIA, MEF2C, JUNB, ARRDC3, SPG21, NOP53, ZFP36, HLA-DPA1, EMP3, RACK1, TNFAIP3, SRGN, XRCC5, CEBPB, IFI16, CD14, FGL2, CD74, MS4A6A, EEF1B2, SERPINA1, NDUFB5, PTMA, SYF2, SOCS3, HLA-DRA, FCGR2B, FCGR2A, STK17B, FCN1, EEF1A1, CHMP1B, TSC22D3, S100A4, COMMD6, UQCRB, FKBP5, ITM2B, CST3, AIF1, FN1, ALOX5AP, NAMPT, CFP, CSF1R, MCL1, KLF2, DDX5, TPT1, VSIR, HLA-DQB1, CLEC10A, RNASE6, ATP5MG, RHOB, SAT1, EIF3E

Column: media-3.xlsx-DLAM_gene_sets-Unnamed_27
Genes (425): ZFAND1, DAD1, GABARAPL2, SNX3, RPS2, GCLC, GSTO1, RPLP0, CREG1, PCNP, RPS15, OSBPL8, LAMTOR1, MYL6, UBL5, RPLP1, FGR, BRI3, RPS7, ATP6V1B2, DNASE2, FTL, RPL14, RPS9, S100A13, CSDE1, ATP6V1F, RSL1D1, NDUFB4, KGD4, AKR1B1, FABP5, PLIN2, CXCR4, VAT1, RPL3, IL4I1, COX6A1, PADI2, RPSA, SCP2, HSD17B14, PABPC1, CD68, SQSTM1, LGALS3, IFI27L2, SDC2, VAPA, MACROH2A1, LILRA4, RPL7A, CD83, GDI2, ATP1B1, PDPN, RPS3A, ALDH1A2, APRT, MPP1, UQCRH, SLC25A5, GPX3, SMAP2, ST13, S100A6, RPL17, ALCAM, RBM3, SAP18, GNG5, SUMO2, BCL2A1, RPL6, TMEM256, ATP6V1G1, RPL34, GOLIM4, DYNLL1, CTSD, CD9, CALM2, CCL3, RPS24, SDHD, BRK1, SMCO4, ARPC2, HSD17B11, GPX4, RPL21, EIF3L, RPL10, RPL27A, SNX5, HEXB, RPL10A, CD37, RAMP1, RPL19, VIM, RAP1A, RPL5, ATP6AP1, RPL35A, CHMP2B, RPS11, ELOC, UCP2, RPL11, NPM1, SDCBP, FABP3, SH3BGRL3, YBX1, OLR1, RPL29, COX7C, RNASE1, PSMA2, FTH1, TXN, CAPG, DNPH1, MORF4L1, RPS19, NDUFB9, SSR3, EIF3H, NCF2, NDUFB2, LSP1, NAA20, CSNK2B, EEF2, RASGEF1B, CPM, EEF1A1, RPS4X, SKP1, RPS23, RAB7A, TRAM1, MAN1A1, IGBP1, NUPR1, ANG, PAIP2, POMP, TOMM7, LGALS1, RPS15A, TMEM14C, PRDX6, GPNMB, GOSR2, COX7B, EEF1B2, RPL28, UXT, BLVRB, TAGLN2, NDUFB5, SH3BGRL, CHMP4B, TRMT112, TPI1, PSMA7, TUBA1B, RPS14, SLC25A3, ARID5B, LIMS1, RWDD1, PPT1, RHEB, ALAS1, MYL12A, HMGN2, MSR1, MFSD1, CMPK1, TPM3, PEPD, EVI2B, PTMA, SERF2, NDUFA6, DBI, ISCU, RPS10, COX6B1, NAP1L1, LGMN, ACTG1, GAPDH, COMMD6, EMP3, CD59, CHP1, CD63, PLEK, MS4A7, ABCA1, SCIN, RPL12, EIF3E, CRYL1, HINT1, ANXA5, CSTB, BTF3, OST4, PKM, MAFB, UQCRB, CAP1, EIF4EBP1, WIPF3, BCAP31, MGST3, LY96, RPL35, ITGB1, RPS5, ACTR3, ATOX1, S100A1, LTAP1, COPRS, TBCA, RPL32, PPP1CA, TMEM258, ENO1, ACTB, APOE, LGALS9, RAB13, RPL36AL, NOP10, RPS3, LTA4H, COXFA4, ELOB, RPS20, SUMO3, RPL30, CHCHD2, COX7A2L, RPS12, RPS8, COX5B, RPS6, CFL1, GLDN, LDHA, S100A10, FIS1, ANAPC16, RNH1, RPL36A, RAB5C, RPS13, YWHAQ, CPVL, RAB42, RPL41, TYROBP, EIF1, RPS21, HIGD2A, H2AZ1, CNIH1, SNX10, GSTP1, PFDN5, SLC35F6, RPS17, PIK3IP1, CHCHD6, CYSTM1, LIPA, EIF3F, RHOC, RNF13, SRP9, TALDO1, TMEM230, AP2S1, RPLP2, RPS16, NDUFA1, RPS18, APOC1, RPL27, DRAM2, AP1S2, RHOA, PEBP1, ANP32B, NPL, NDUFA11, RPS28, RPL18, CLIC1, FNIP2, MYL12B, ROMO1, TMSB4X, RPS25, SRI, GYPC, A1BG, S100A11, GADD45G, PLA2G7, RPL8, SPP1, RPL39, PRDX3, PSAP, RPL7, RPL36, POLR2L, FXYD5, RNF130, NDUFAF3, FCGR2B, RPL13, COX4I1, PMP22, SNRPD2, FAU, COX7A2, RPS26, NEDD8, BBLN, ATP6V0E1, SMS, ARPC5, TSTD1, GHITM, CCNI, RPL38, CIAO2A, PTPRG, RACK1, UQCR11, ANXA2, C3AR1, PLD3, LITAF, RPS29, SPTSSA, LAMTOR5, MDH1, RPL23, RPS27A, UBB, RSL24D1, PRDX1, COX6C, CAPZA2, RPL31, CTSL, RPL18A, RPL4, RPL37A, SRP14, COX8A, RGCC, CHI3L1, CALM1, NENF, EIF3K, ERH, HLA-DPB1, FBP1, UBXN1, UBA52, LDHB, RPL9, PDK4, CFD, EIF3M, PPDPF, OAZ1, VAMP8, S100A4, MYO1E, CLEC2B, RBX1, SYF2, ARPC3, NPC2, COX5A, RPL24, MIF, UBE2L6, NDUFA13, CXCL16, EIF4E, RPL15, PFN1, AP3S1, DAB2, CIB1, ASAH1, ESD, RPL13A, RPL23A, TMSB10, RPS27, EEF1D, RPL22, ATP6AP2, CNBP, RPL26, PTMS, C11orf58, DSTN, BLOC1S2, HNRNPA1, SEC61G

Column: media-3.xlsx-DLAM_gene_sets-Unnamed_28
Genes (110): KHDRBS3, ADAM28, CHD1, ITPR2, MDM4, ADGRG1, NAV3, H2BC18, TTC14, HSPE1, IER2, N4BP2L2, SERPINB9, INPP5D, CHD7, PLCB2, MT-CO3, BIN2, HSPA5, TNFSF10, SLC25A37, NAIP, SPECC1, SLC8A1, IL17RA, HSPA6, CSF3R, C3, TLR10, SOX4, TLN2, KCNMB1, MAF, FOS, SLCO2B1, ITM2B, LYVE1, SLC2A3, PALD1, P2RY12, SLC9A9, MYO1F, GOSR1, LUC7L3, ZFP36L2, RNASET2, PTPRE, HSPB1, FRMD4A, HNRNPA2B1, MEF2A, MT-CO2, CACNB4, CTTNBP2, LPAR6, ABHD11, UBC, CPED1, MCF2L, HAMP, MRC1, PREX1, SRGAP2C, CHD9, SEMA4D, MKNK1, SRGAP2, SLC4A7, MT-ND2, P2RY13, MT-CO1, SUSD3, SRSF7, ITGAM, XAF1, MEF2C, FGD2, SAT1, RHBDF2, BLNK, TLE4, BCO2, IFI16, SRGAP1, MLXIPL, ITM2C, HERPUD1, USP53, HSPA1A, CX3CR1, FOLR2, PNISR, MAP3K8, PFKFB3, HSPA1B, H2BC21, RHOB, FSCN1, IL6ST, GNLY, PKN2, MT-ND3, CSF1R, ATM, RUNX1, SRGAP2B, DENND3, HSPH1, IER3, ANKRD44
